Paper: PMC12403508
Gene lists read by software from the paper's tables and supplementary files (Rummagene). Names were converted to human gene symbols, whatever the organism studied; row order is not kept.

Column: 13023_2025_4003_MOESM1_ESM.xlsx-List_of_genes-Unnamed_0
Genes (7): CFTR, CYP21A2, DMD, TYR, HBB, SMN1, UGT1A1

Column: 13023_2025_4003_MOESM3_ESM.xlsx-Disease_class-Unnamed_2
Genes (69): WARS2, FBN1, G6PD, BDP1, GNPTAB, TGM1, TG, TYR, CFTR, SMPD1, COL7A1, FANCG, SLC25A20, ETHE1, DMPK, RYR1, NF1, POLG, HEXA, TBR1, CHRND, STIL, NPC2, GBA1, FKBP10, HSD17B10, HMGCS2, COL6A3, HTT, NPHS1, IDUA, SCYL2, EDA, FGFR2, HBB, CUL7, FGFR3, BCKDHA, COL11A2, EVC2, CTSA, FAH, PC, SLC6A19, P3H1, NDUFS1, HMGCL, VPS33B, OTC, TRAPPC12, ZEB2, MMAB, DMD, UGT1A1, NARS2, CCN6, TTN, MMUT, AHI1, GLDC, GALE, DYNC2H1, F8, CCDC88C, HEXB, POMGNT2, FXN, CYP21A2, KMT2B

Column: 13023_2025_4003_MOESM4_ESM.xlsx-Neurological-Gene
Genes (16): SCYL2, NF1, AHI1, DMPK, HTT, SMN1, COL6A3, TRAPPC12, KMT2B, STIL, FXN, ZEB2, TBR1, CCDC88C, POMGNT2, DMD

Column: 13023_2025_4003_MOESM4_ESM.xlsx-Musculo-skeletal-Gene
Genes (14): FGFR2, CUL7, DYNC2H1, CHRND, FKBP10, TTN, VPS33B, FGFR3, EVC2, RYR1, P3H1, FBN1, CCN6, COL11A2

Column: 13023_2025_4003_MOESM4_ESM.xlsx-Other_rare_groups-Gene
Genes (33): HMGCL, MMUT, FAH, NARS2, HEXA, SMPD1, OTC, WARS2, NPHS1, POLG, TGM1, GBA1, GALE, COL7A1, G6PD, HEXB, NDUFS1, HMGCS2, SLC6A19, NPC2, BCKDHA, SLC25A20, CTSA, UGT1A1, MMAB, GNPTAB, IDUA, TYR, BDP1, HSD17B10, ETHE1, GLDC, EDA
